Paper: PMC12009064
Gene lists read by software from the paper's tables and supplementary files (Rummagene). Names were converted to human gene symbols, whatever the organism studied; row order is not kept.

Column: main.nxml-Table_2-Names
Genes (5): GAPDH, MUC2, STAT3, MMP9, TJP1
